Paper: PMC6879830 (part 2 of 2)
Source: Rummagene, which extracts columns of genes from supplementary tables. Genes are given as human symbols even where the study used another organism, and not in the table's order.

Column: NIHMS1535897-supplement-Supplementary_Table_4.xlsx-APMS_for_CV-B3_individual-Uniprot_to_gene_conversion
Caption: we identified 170 cellular proteins that interact robustly (MiST score ≥0.75) with enteroviral proteins (**Supplementary Table 4**)
Genes (1572): AAAS AAMP AASS ABCA1 ABCB7 ABCC6 ABCD3 ABCE1 ABCF1 ABCF3 ABL2 ABR ABTB1 ABTB3 ACADM ACADSB ACADVL ACBD3 ACIN1 ACP6 ACSL3 ACSL6 ACTA1 ACTA2 ACTB ACTBL2 ACTC1 ACTG1 ACTG2 ACTR2 ADAM10 ADAM21 ADPGK ADRM1 ADSL AFG2A AFG3L2 AGK AGO1 AGO2 AHCY AHNAK AIFM1 AIMP1 AK2 AKAP8 AKAP8L ALDH18A1 ALDH1B1 ALDH3A2 ALDOA ALG1 ALG10 ALG13 ALG3 ALYREF AMBRA1 AMFR AMOT AMOTL2 ANAPC5 ANAPC7 ANKHD1 ANKRD17 ANKRD40 ANXA2 AP2A1 AP2A2 AP2B1 AP2M1 APOB APOBEC3C ARAP1 ARCN1 ARF3 ARF4 ARF5 ARFGAP1 ARHGAP19 ARHGAP33 ARID3A ARID3B ARL6IP5 ARMC6 ARNT ASH2L ASNS ASPH ATAD3A ATAD3B ATAD3C ATP1A1 ATP1A4 ATP2A1 ATP2A2 ATP2B1 ATP4A ATP5F1A ATP5F1B ATP5F1C ATP5MF ATP5MG ATP5MK ATP5PB ATP5PO ATP6V1A ATR ATXN10 ATXN2 ATXN2L ATXN7 AUP1 B2M B3GAT3 B4GALNT2 BAG2 BAG3 BAG4 BAG6 BANF1 BAX BCAP31 BCAS2 BCKDHA BCKDHB BCKDK BCLAF1 BCOR BCS1L BHLHE22 BHLHE41 BIRC6 BLTP1 BMS1 BOD1L2 BOP1 BPIFB3 BRAT1 BSCL2 BSG BSND BTBD8 BTLA BZW1 BZW2 C1QBP C1orf226 C1orf35 C2CD4D C5orf15 CAD CALML5 CALR CAMK2B CAMK2D CAND1 CAND2 CANX CAPRIN1 CASC3 CAT CBL CBS CBX1 CBX3 CCDC47 CCDC6 CCDC8 CCNB3 CCS CCT2 CCT3 CCT4 CCT5 CCT6A CCT6B CCT7 CCT8 CD276 CD81 CD99 CDC42EP1 CDC45 CDC7 CDIPT CDK1 CDK14 CDKAL1 CDKN2AIP CECR2 CEP170 CEP85L CEPT1 CETN2 CFL1 CHAF1B CHCHD4 CHD3 CHLSN CHMP2B CHP1 CHTOP CIAO1 CIAO2B CIP2A CISD2 CKAP2 CKAP4 CLASP2 CLCC1 CLEC1B CLGN CLINT1 CLN6 CLPB CLPTM1 CLPTM1L CLTA CLTC CLXN CNBP CNIH4 CNN3 CNOT1 CNP COA3 COG1 COG2 COG4 COG5 COG6 COL1A1 COL4A4 COMT COPB2 COPG2 COX4I1 COX5A COX5B COX6B1 COX7A2 COXFA4 CPEB4 CPSF1 CPSF3 CPSF6 CPSF7 CREB3L3 CRISPLD2 CRKL CRTC3 CRYZ CS CSDE1 CSE1L CSN2 CSNK2A1 CSNK2A2 CSNK2B CSTF2 CSTF2T CTAG1A CTPS1 CUL1 CXADR CYB5B CYB5R3 CYC1 DAP3 DARS1 DBT DCAF7 DCAF8 DCAKD DCD DCHS2 DCP1A DCTN1 DDB1 DDOST DDX1 DDX17 DDX18 DDX20 DDX21 DDX39A DDX3X DDX3Y DDX4 DDX5 DDX50 DDX54 DDX6 DENND5A DERL2 DHCR24 DHCR7 DHRS7B DHX15 DHX30 DHX36 DHX57 DHX9 DIABLO DIS3 DKC1 DLD DLST DNAJA1 DNAJA2 DNAJA3 DNAJA4 DNAJB1 DNAJB11 DNAJB12 DNAJB2 DNAJB4 DNAJC1 DNAJC10 DNAJC19 DNAJC7 DNAJC9 DNMT3A DNPEP DNTTIP1 DOK7 DPM1 DPM3 DPP9 DPY19L1 DPYSL2 DSC1 DSG1 DSG2 DSTN DUSP18 DYM DYNC1H1 DYNLL1 DYNLL2 DYNLRB2 EARS2 EBNA1BP2 ECH1 ECPAS EDC3 EDC4 EED EEF1A1 EEF1E1 EEF1G EEF2 EFTUD2 EIF2B3 EIF2S3 EIF3A EIF3B EIF3C EIF3D EIF3E EIF3F EIF3G EIF3H EIF3I EIF3J EIF3K EIF3L EIF3M EIF4A1 EIF4A2 EIF4A3 EIF4E EIF4E2 EIF4ENIF1 EIF4G1 EIF4G2 EIF4G3 EIF5A ELAVL1 ELAVL2 ELMOD2 ELOB ELOVL5 ELP1 ELP3 EMC1 EMC2 EMD EML3 ENDOD1 ENO1 EP300 EPB41L3 EPRS1 ERF ERGIC1 ERGIC3 ERH ERLEC1 ERLIN1 ERLIN2 ERP44 ESYT1 ESYT2 EXOSC2 EXOSC3 EXOSC4 EXOSC7 FAF2 FAM120A FAM186A FANCD2 FANCI FAR1 FARSA FASN FASTKD1 FASTKD4 FAU FBL FBRS FBXL19 FBXO11 FBXO28 FBXO38 FBXO45 FBXO7 FIP1L1 FKBP10 FKRP FMR1 FOXI1 FOXP1 FOXP2 FUBP1 FUBP3 FUS FXR2 G3BP1 G3BP2 G6PC3 GALK1 GALNT1 GALNT2 GANAB GAPDH GART GATA4 GATAD2A GBA1 GBF1 GCDH GCM1 GEMIN2 GEMIN4 GET3 GET4 GFAP GMPPA GNAI1 GNAI2 GNAI3 GNAS GNAT3 GNB1 GNB2 GNB4 GNG10 GNG12 GNG5 GOLT1B GPAT3 GPAT4 GPATCH4 GPHN GPN1 GPN2 GPR137C GPR180 GPX8 GRID2 GRIN2D GRN GRPEL1 GRSF1 GRWD1 GSTM5 GSTO2 GTF3C5 GTPBP4 GTSE1 H1-0 H1-10 H1-2 H1-3 H1-4 H2AC1 H2AC11 H2AC21 H2AC4 H2AX H2AZ1 H2AZ2 H2BC11 H2BC12 H2BC12L H2BC13 H2BC14 H2BC15 H2BC17 H2BC18 H2BC21 H2BC26 H2BC3 H2BC5 H2BC9 H3C1 H4C1 HACD3 HACL2 HADHB HAGH HASPIN HAT1 HAUS6 HAUS7 HAX1 HCFC1 HDAC1 HDAC2 HDLBP HEATR1 HEATR5B HECTD1 HELZ HERC2 HGS HIC2 HIGD1A HIP1R HLA-A HLA-B HLA-C HLCS HM13 HMGCR HMOX2 HNRNPA0 HNRNPA1 HNRNPA1L2 HNRNPA2B1 HNRNPA3 HNRNPAB HNRNPC HNRNPD HNRNPDL HNRNPF HNRNPH1 HNRNPH2 HNRNPH3 HNRNPK HNRNPL HNRNPM HNRNPR HNRNPU HNRNPUL1 HNRNPUL2 HOOK1 HOXB3 HPS6 HROB HSD11B2 HSD17B12 HSD17B4 HSDL2 HSP90AA1 HSP90AB1 HSP90B1 HSPA13 HSPA1L HSPA2 HSPA4 HSPA4L HSPA5 HSPA6 HSPA8 HSPA9 HSPB1 HSPBP1 HSPD1 HSPE1 HSPH1 HTRA2 HUWE1 HYOU1 IARS1 IDH2 IDI1 IDUA IGBP1 IGF2BP1 IGF2BP2 IGF2BP3 IGF2R IKBIP IL40 ILF2 ILF3 IMPDH2 IPO13 IPO4 IPO5 IPO7 IPO9 IRAK1 IRS4 ISYNA1 ITGB5 ITIH1 JUP KANK1 KANK2 KARS1 KAT14 KCTD8 KDM1A KDSR KEAP1 KHDRBS1 KHSRP KIAA0319 KIAA2013 KIF14 KIF18B KIF1A KIF1B KIF1C KIF22 KIF2A KIFC1 KLHDC10 KLHL23 KLHL7 KPNA1 KPNA2 KPNA6 KPNB1 KPRP KTN1 LAMP1 LAMP2 LAMTOR1 LAMTOR2 LAMTOR3 LAMTOR5 LARP1 LARP4 LARP4B LARS1 LBR LDAF1 LDB1 LDHA LDHB LIMD1 LMAN1 LMAN2 LMF2 LMNB1 LONP1 LPCAT1 LRPPRC LRRC59 LSM12 LTN1 LTV1 LUC7L LUC7L2 LUC7L3 LUZP1 LYAR LYZ LZTS2 M6PR MAD2L1 MAGED1 MAGED2 MAGED4 MAGOH MAGT1 MAP3K13 MAP3K15 MAP3K7 MAP4 MAP7D2 MAP7D3 MAPKAP1 MAPRE2 MARCKSL1 MAT2A MATR3 MAVS MAZ MBD2 MBIP MCM2 MCM3 MCM5 MCM6 MCM7 MCMBP MDN1 MED15 MED16 MESD METAP2 MGST2 MGST3 MIDEAS MINAR1 MLEC MLF2 MLST8 MMGT1 MMS19 MOCS3 MOGS MOV10 MPZL1 MRFAP1 MRPL12 MRPL24 MRPS18B MRPS2 MRPS27 MRPS9 MRTO4 MSI1 MT-CO2 MTCH2 MTDH MTHFD1 MTHFD2 MTOR MTPAP MTR MTREX MTX2 MVB12A MXRA7 MYBBP1A MYCBP2 MYEF2 MYH10 MYH11 MYH9 MYL12B MYL6 MYL6B MYO6 MZF1 MZT2B NAA38 NACA NACA2 NACAD NADSYN1 NAMPT NAP1L1 NAP1L4 NAPRT NAT10 NAXD NCAM1 NCAPD2 NCAPD3 NCAPG2 NCAPH NCBP1 NCBP2 NCDN NCEH1 NCLN NCOA5 NDUFA5 NDUFA8 NDUFB10 NDUFS3 NDUFS5 NDUFS7 NDUFS8 NEB NEDD1 NF1 NFATC3 NFX1 NHLRC2 NIFK NIPSNAP1 NIPSNAP2 NKRF NKTR NME1 NME2 NME6 NOLC1 NOMO3 NONO NOP2 NOP56 NOP58 NOP9 NOS1AP NPC1 NPEPPS NPM1 NPM3 NRAS NRXN1 NSDHL NSFL1C NTPCR NUBP2 NUCLEOLIN NUDT21 NUFIP2 NUP160 NUP205 NUP210 NUP214 NUP42 NUP62 NUP88 NUP93 NUP98 NXF1 OAT OBI1 OBSL1 OGT OLFML2A OR9Q2 ORC4 OSTC P4HB PABPC1 PABPC1L2A PABPC3 PABPC4 PABPC4L PABPN1 PACC1 PACS1 PAG1 PAGR1 PAICS PAIP2 PAN2 PAN3 PANK4 PARP1 PARS2 PATZ1 PAXIP1 PC PCBP1 PCBP2 PCBP3 PCBP4 PCDHGB4 PCGF5 PCLO PCMT1 PCNA PCYOX1 PDCD2 PDE11A PDHB PDLIM2 PDLIM5 PDLIM7 PDS5A PELO PEX1 PEX19 PFAS PFDN1 PFDN2 PFDN4 PGAM5 PGRMC1 PGRMC2 PHAX PHB1 PHB2 PHF6 PHGDH PHKG2 PI4KB PICALM PIGK PITPNM2 PKM PLAA PLEKHA5 PLEKHA6 PLEKHN1 PNN POFUT1 POLD1 POLD3 POLDIP3 POLE POLR1B POLR1C POLR2A POLR2B POLR2C POLR2E POLRMT POR POTEF PPFIA1 PPIA PPIB PPIL1 PPM1E PPM1G PPP1CC PPP2CA PPP2CB PPP2R1A PPP2R2A PPP3CB PPP4R3A PPP4R3B PPP6C PPP6R1 PPP6R3 PRAF2 PRDX1 PRDX4 PREB PRKDC PRMT2IP PRMT5 PRPF19 PRPF31 PRPF4 PRPF40A PRPF8 PRPS2 PRRC2A PRRC2B PRRC2C PRSS3 PSD PSMA1 PSMA2 PSMA3 PSMA4 PSMA5 PSMA6 PSMA7 PSMB1 PSMB2 PSMB3 PSMB4 PSMB5 PSMB6 PSMB7 PSMC1 PSMC2 PSMC3 PSMC4 PSMC5 PSMC6 PSMD1 PSMD11 PSMD12 PSMD13 PSMD14 PSMD2 PSMD3 PSMD4 PSMD6 PSMD8 PSME1 PSME3 PSPH PTBP1 PTCD3 PTDSS1 PTGFRN PTK7 PTMA PTPN1 PTRH2 PTTG1IP PUM1 PURA PURB PVR PWP1 PYCR1 PYCR2 PYCR3 QSOX2 R3HCC1L RAB10 RAB11A RAB14 RAB18 RAB1A RAB1B RAB21 RAB28 RAB2A RAB35 RAB40C RAB5A RAB5C RAB6A RAB7A RAB8A RABEPK RAC2 RAD23B RAE1 RAF1 RAN RANBP1 RARS1 RARS2 RAVER1 RBBP4 RBBP5 RBBP7 RBFOX2 RBFOX3 RBM14 RBM15 RBM26 RBM3 RBM34 RBM39 RBM4 RBM8A RBMX RBMXL2 RBX1 RCC2 RCN1 RCN2 RDH11 REEP5 REL RER1 RFC5 RFT1 RGL2 RHBDD2 RHOA RHOC RHOG RHOT2 RIF1 RING1 RIOK3 RNF126 RNF138 RNF2 RNF214 RNF5 RNPS1 RO60 RPAP1 RPAP2 RPL10 RPL10A RPL11 RPL12 RPL13 RPL13A RPL14 RPL15 RPL17 RPL18 RPL18A RPL19 RPL21 RPL22 RPL23 RPL23A RPL24 RPL26 RPL26L1 RPL27 RPL27A RPL28 RPL29 RPL3 RPL30 RPL31 RPL32 RPL34 RPL35 RPL35A RPL36 RPL36A RPL37A RPL38 RPL4 RPL5 RPL6 RPL7 RPL7A RPL7L1 RPL8 RPL9 RPLP0 RPLP1 RPLP2 RPN1 RPN2 RPS10 RPS11 RPS12 RPS13 RPS14 RPS15 RPS15A RPS16 RPS17 RPS18 RPS19 RPS2 RPS20 RPS21 RPS23 RPS24 RPS25 RPS26 RPS27 RPS27A RPS28 RPS29 RPS3 RPS3A RPS4X RPS5 RPS6 RPS7 RPS8 RPS9 RPSA RRAS RRP12 RRP1B RSAD1 RSL1D1 RSPRY1 RTCB RTN3 RTN4 RUVBL1 RUVBL2 SACK1H SACM1L SAE1 SAFB SALL1 SAMD11 SAMHD1 SAMM50 SAR1A SART1 SAV1 SCAMP2 SCAMP3 SCARB2 SCD SCFD1 SDF2L1 SDF4 SEC13 SEC16A SEC22B SEC24C SEC61A1 SEC61B SEC61G SEC62 SEC63 SEL1L SERBP1 SERPINH1 SET SETD3 SETD5 SF1 SF3B1 SF3B2 SF3B3 SFN SFPQ SFXN4 SGPL1 SGTA SGTB SH3GL2 SH3RF2 SHARPIN SHPK SIGLEC10 SIGLEC8 SIGMAR1 SIM1 SIN3B SIPA1L2 SIRPA SIRT1 SKP1 SLAIN2 SLC15A4 SLC16A1 SLC19A2 SLC1A3 SLC1A5 SLC25A1 SLC25A10 SLC25A11 SLC25A12 SLC25A13 SLC25A17 SLC25A18 SLC25A22 SLC25A3 SLC25A4 SLC25A5 SLC25A6 SLC35E1 SLC35F6 SLC38A7 SLC39A14 SLC39A7 SLC3A2 SLC5A6 SLC6A9 SLC7A1 SLC7A11 SLC7A5 SLIRP SLTM SMAD6 SMAP2 SMC1A SMC3 SMC4 SMG6 SMG7 SMN1 SNAP23 SNAP91 SND1 SNRNP200 SNRNP70 SNRPA SNRPA1 SNRPB SNRPC SNRPD1 SNRPD2 SNRPD3 SNRPE SNRPF SNW1 SNX6 SON SORT1 SOX9 SPCS2 SPNS1 SPRYD3 SPTLC1 SQSTM1 SRGAP2 SRP14 SRP68 SRP9 SRPK2 SRPRB SRRM1 SRRM2 SRRT SRSF1 SRSF10 SRSF2 SRSF3 SRSF4 SRSF5 SRSF6 SRSF7 SRSF9 SRXN1 SSB SSBP1 SSR1 SSR3 SSR4 SSRP1 ST13 STAM STAU1 STIM1 STIP1 STMN1 STOML2 STRAP STRN3 STT3A STT3B STUB1 STX12 STX7 SUCLG1 SUGP2 SUGT1 SUMO3 SUN2 SURF4 SUSD5 SYCP2 SYNCRIP SYNE1 SYNE2 SYNGR1 SYNJ2BP TAB1 TAB2 TAGLN2 TARDBP TARS1 TARS2 TBC1D15 TBC1D22A TBC1D22B TBCD TBL2 TBL3 TCEAL1 TCERG1 TCP1 TCP11L1 TECPR2 TECR TELO2 TET2 TFAM TFRC THADA THOC2 THOC3 THRAP3 TIAL1 TIMCC TIMM13 TIMM23 TIMM44 TIMM50 TIMM8A TIMM8B TJP3 TLE1 TLE2 TLE3 TLE4 TLE5 TLN2 TM9SF3 TMCO1 TMED10 TMED2 TMEM109 TMEM161A TMEM186 TMEM200C TMEM201 TMEM214 TMEM225 TMEM258 TMEM259 TMEM33 TMEM41B TMEM43 TMEM9 TMPO TMX1 TMX2 TMX4 TNPO1 TNPO3 TNRC6B TOM1 TOMM40 TOMM70 TOP1 TOR1AIP1 TOR1AIP2 TP53 TPI1 TPM3 TRA2A TRA2B TRAF2 TRAFD1 TRAM1 TRIM28 TRIM32 TRIM65 TRIM71 TRIP13 TRMT1L TRPM5 TSLIG3A TSPAN3 TTC1 TTC21A TTC27 TTI1 TTN TUBA1A TUBA1B TUBA1C TUBA3C TUBA3E TUBA4A TUBA4B TUBA8 TUBAL3 TUBB TUBB1 TUBB2A TUBB2B TUBB3 TUBB4A TUBB4B TUBB6 TUBB8 TUBGCP2 TUFM TUT4 TXN TYSND1 U2AF1 U2AF2 U2SURP UBA1 UBAP2L UBB UBE2G2 UBE2O UBE2Q1 UBE2V1 UBE3B UBL4A UBQLN1 UBQLN2 UBQLN4 UBR1 UBR4 UBR5 UBXN1 UCHL5 UFD1 UNC119B UNC45A UNK UPF1 UPF3B UQCRH USP10 USP11 USP24 USP3 USP53 USP54 USP9X UTS2 VAMP2 VAMP3 VAMP7 VAPA VAPB VAT1 VBP1 VCP VCPIP1 VDAC1 VDAC2 VDAC3 VKORC1 VKORC1L1 VMP1 VPS16 VPS28 VPS37B VPS37C VPS52 VTI1B VTN VWDE WDR5 WDR6 WDR77 WIZ WNK1 WRNIP1 WTAP WWC3 XIAP XKR7 XPO1 XPO4 XPO5 XPO6 XPO7 XPOT XRCC5 XRCC6 XRN2 XTBD1 XYLB YAF2 YAP1 YBX1 YEATS2 YIF1A YIPF5 YTHDC2 YTHDF1 YTHDF2 YTHDF3 YWHAB YWHAE YWHAG YWHAH YWHAQ YWHAZ ZBTB10 ZBTB33 ZC3H11A ZC3H4 ZC3H7A ZC3HAV1 ZCCHC3 ZFR ZFYVE27 ZKSCAN4 ZMYND15 ZNF24 ZNF281 ZNF326 ZNF398 ZNF503 ZNF507 ZNF527 ZNF592 ZNG1F ZSCAN2 ZW10 ZWINT

Column: NIHMS1535897-supplement-Supplementary_Table_4.xlsx-APMS_for_CV-B3_individual-Uniprot_to_gene_conversion_1
Caption: we identified 170 cellular proteins that interact robustly (MiST score ≥0.75) with enteroviral proteins (**Supplementary Table 4**)
Genes (1621): AAAS AAMP AASS ABCA1 ABCB7 ABCC6 ABCD3 ABCE1 ABCF1 ABCF3 ABL2 ABR ABTB1 ABTB3 ACADM ACADSB ACADVL ACBD3 ACIN1 ACP6 ACSL3 ACSL6 ACTA1 ACTA2 ACTB ACTBL2 ACTC1 ACTG1 ACTG2 ACTR2 ADAM10 ADAM21 ADGRB1 ADPGK ADRM1 ADSL AFG2A AFG3L2 AGK AGO1 AGO2 AHCY AHNAK AIFM1 AIMP1 AK2 AKAP8 AKAP8L ALDH18A1 ALDH1B1 ALDH3A2 ALDOA ALG1 ALG10 ALG13 ALG3 ALYREF AMBRA1 AMFR AMOT AMOTL2 ANAPC5 ANAPC7 ANKHD1 ANKRD17 ANKRD40 ANXA2 AP2A1 AP2A2 AP2B1 AP2M1 APOB APOBEC3C ARAP1 ARCN1 ARF3 ARF4 ARF5 ARFGAP1 ARHGAP19 ARHGAP33 ARID3A ARID3B ARL6IP5 ARMC6 ARNT ASH2L ASNS ASPH ATAD3A ATAD3B ATAD3C ATP1A1 ATP1A4 ATP2A1 ATP2A2 ATP2B1 ATP4A ATP5F1A ATP5F1B ATP5F1C ATP5MF ATP5MG ATP5MK ATP5PB ATP5PO ATP6V1A ATR ATXN10 ATXN2 ATXN2L ATXN7 AUP1 B2M B3GAT3 B4GALNT2 B4GAT1 BAG2 BAG3 BAG4 BAG6 BANF1 BAX BCAP31 BCAS2 BCKDHA BCKDHB BCKDK BCLAF1 BCOR BCS1L BHLHE22 BHLHE41 BIRC6 BLTP1 BMS1 BOD1L2 BOP1 BPIFB3 BRAT1 BSCL2 BSG BSND BTBD8 BTLA BZW1 BZW2 C14orf180 C1QBP C1orf226 C1orf35 C2CD4D C5orf15 CAD CALML5 CALR CAMK2B CAMK2D CAND1 CAND2 CANX CAPRIN1 CASC3 CAT CBL CBS CBX1 CBX3 CCAR2 CCDC47 CCDC6 CCDC8 CCNB3 CCS CCT2 CCT3 CCT4 CCT5 CCT6A CCT6B CCT7 CCT8 CD276 CD81 CD99 CDC42EP1 CDC45 CDC7 CDIPT CDK1 CDK14 CDKAL1 CDKN2A CDKN2AIP CECR2 CEP170 CEP85L CEPT1 CETN2 CFAP58 CFL1 CHAF1B CHCHD3 CHCHD4 CHD3 CHLSN CHMP2B CHP1 CHTOP CIAO1 CIAO2B CIP2A CISD2 CKAP2 CKAP4 CLASP2 CLCC1 CLEC1B CLGN CLINT1 CLN6 CLPB CLPTM1 CLPTM1L CLTA CLTC CLXN CNBP CNIH4 CNN3 CNOT1 CNOT9 CNP COA3 COG1 COG2 COG4 COG5 COG6 COL1A1 COL4A4 COMT COPB2 COPG2 COQ8A COX4I1 COX5A COX5B COX6B1 COX7A2 COXFA4 CPEB4 CPSF1 CPSF3 CPSF6 CPSF7 CREB3L3 CRISPLD2 CRKL CRTC3 CRYZ CS CSDE1 CSE1L CSN2 CSNK2A1 CSNK2A2 CSNK2B CSTF2 CSTF2T CTAG1A CTPS1 CUL1 CXADR CYB5B CYB5R3 CYC1 DAP3 DARS1 DBT DCAF7 DCAF8 DCAKD DCD DCHS2 DCP1A DCTN1 DDB1 DDOST DDX1 DDX17 DDX18 DDX20 DDX21 DDX39A DDX3X DDX3Y DDX4 DDX5 DDX50 DDX54 DDX6 DENND5A DERL2 DHCR24 DHCR7 DHRS7B DHX15 DHX30 DHX36 DHX57 DHX9 DIABLO DIS3 DKC1 DLD DLST DNAAF5 DNAJA1 DNAJA2 DNAJA3 DNAJA4 DNAJB1 DNAJB11 DNAJB12 DNAJB2 DNAJB4 DNAJC1 DNAJC10 DNAJC19 DNAJC7 DNAJC9 DNMT3A DNPEP DNTTIP1 DOK7 DPM1 DPM3 DPP9 DPY19L1 DPYSL2 DSC1 DSG1 DSG2 DSTN DUSP18 DYM DYNC1H1 DYNLL1 DYNLL2 DYNLRB2 EARS2 EBNA1BP2 ECD ECH1 ECPAS EDC3 EDC4 EED EEF1A1 EEF1E1 EEF1G EEF2 EFTUD2 EIF2B3 EIF2S3 EIF3A EIF3B EIF3C EIF3D EIF3E EIF3F EIF3G EIF3H EIF3I EIF3J EIF3K EIF3L EIF3M EIF4A1 EIF4A2 EIF4A3 EIF4E EIF4E2 EIF4ENIF1 EIF4G1 EIF4G2 EIF4G3 EIF5A ELAVL1 ELAVL2 ELMOD2 ELOB ELOVL5 ELP1 ELP3 EMC1 EMC2 EMD EML3 ENDOD1 ENO1 EP300 EPB41L3 EPRS1 ERF ERGIC1 ERGIC3 ERH ERLEC1 ERLIN1 ERLIN2 ERP44 ESYT1 ESYT2 EXOSC2 EXOSC3 EXOSC4 EXOSC7 FAF2 FAM120A FAM186A FAM241B FANCD2 FANCI FAR1 FARSA FASN FASTKD1 FASTKD4 FAU FBL FBRS FBXL19 FBXO11 FBXO28 FBXO38 FBXO45 FBXO7 FIP1L1 FKBP10 FKRP FMR1 FOXI1 FOXP1 FOXP2 FUBP1 FUBP3 FUS FXR2 G3BP1 G3BP2 G6PC3 GALK1 GALNT1 GALNT2 GANAB GAPDH GART GATA4 GATAD2A GBA1 GBF1 GCDH GCM1 GCN1 GEMIN2 GEMIN4 GET3 GET4 GFAP GIGYF2 GMPPA GNAI1 GNAI2 GNAI3 GNAS GNAT3 GNB1 GNB2 GNB4 GNG10 GNG12 GNG5 GOLT1B GPAT3 GPAT4 GPATCH4 GPHN GPN1 GPN2 GPR137C GPR180 GPX8 GRID2 GRIN2D GRN GRPEL1 GRSF1 GRWD1 GSTM5 GSTO2 GTF3C5 GTPBP4 GTSE1 H1-0 H1-10 H1-2 H1-3 H1-4 H2AC1 H2AC11 H2AC21 H2AC4 H2AX H2AZ1 H2AZ2 H2BC11 H2BC12 H2BC12L H2BC13 H2BC14 H2BC15 H2BC17 H2BC18 H2BC21 H2BC26 H2BC3 H2BC5 H2BC9 H3C1 H4C1 HACD3 HACL2 HADHB HAGH HASPIN HAT1 HAUS6 HAUS7 HAX1 HCFC1 HDAC1 HDAC2 HDLBP HEATR1 HEATR5B HECTD1 HELZ HERC2 HGS HIC2 HIGD1A HIP1R HLA-A HLA-B HLA-C HLCS HM13 HMGCR HMOX2 HNRNPA0 HNRNPA1 HNRNPA1L2 HNRNPA2B1 HNRNPA3 HNRNPAB HNRNPC HNRNPCL1 HNRNPD HNRNPDL HNRNPF HNRNPH1 HNRNPH2 HNRNPH3 HNRNPK HNRNPL HNRNPM HNRNPR HNRNPU HNRNPUL1 HNRNPUL2 HOOK1 HOXB3 HPS6 HROB HSD11B2 HSD17B12 HSD17B4 HSDL2 HSP90AA1 HSP90AB1 HSP90B1 HSPA13 HSPA1L HSPA2 HSPA4 HSPA4L HSPA5 HSPA6 HSPA8 HSPA9 HSPB1 HSPBP1 HSPD1 HSPE1 HSPH1 HTRA2 HUWE1 HYOU1 IARS1 IDH2 IDI1 IDUA IGBP1 IGF2BP1 IGF2BP2 IGF2BP3 IGF2R IKBIP IL40 ILF2 ILF3 IMMT IMPDH2 IPO13 IPO4 IPO5 IPO7 IPO9 IRAK1 IRS4 ISYNA1 ITGB5 ITIH1 JPT1 JPT2 JUP KANK1 KANK2 KARS1 KAT14 KCTD8 KDM1A KDSR KEAP1 KHDC4 KHDRBS1 KHSRP KIAA0319 KIAA2013 KIF14 KIF18B KIF1A KIF1B KIF1C KIF22 KIF2A KIFC1 KLHDC10 KLHL23 KLHL7 KPNA1 KPNA2 KPNA5 KPNA6 KPNB1 KPRP KTN1 LAMP1 LAMP2 LAMTOR1 LAMTOR2 LAMTOR3 LAMTOR5 LARGE1 LARP1 LARP4 LARP4B LARS1 LBR LDAF1 LDB1 LDHA LDHB LIMD1 LMAN1 LMAN2 LMF2 LMNB1 LMNTD2 LONP1 LPCAT1 LRPPRC LRRC59 LSM12 LTN1 LTV1 LUC7L LUC7L2 LUC7L3 LUZP1 LYAR LYZ LZTS2 M6PR MAD2L1 MAGED1 MAGED2 MAGED4 MAGOH MAGT1 MAIP1 MALRD1 MAP2 MAP3K13 MAP3K15 MAP3K7 MAP4 MAP7D2 MAP7D3 MAPKAP1 MAPRE2 MARCKSL1 MAT2A MATR3 MAVS MAZ MBD2 MBIP MCM2 MCM3 MCM5 MCM6 MCM7 MCMBP MCRIP1 MCRIP2 MDN1 MED15 MED16 MESD MGST2 MGST3 MIA3 MIDEAS MINAR1 MLEC MLF2 MLST8 MMGT1 MMS19 MOCS3 MOGS MOV10 MPZL1 MRFAP1 MRPL12 MRPL24 MRPS18B MRPS2 MRPS27 MRPS9 MRTO4 MSI1 MT-CO2 MTCH2 MTDH MTHFD1 MTHFD2 MTOR MTPAP MTR MTREX MTX2 MVB12A MXRA7 MYBBP1A MYCBP2 MYEF2 MYH10 MYH11 MYH9 MYL12B MYL6 MYL6B MYO6 MZF1 MZT2B NAA38 NACA NACA2 NACAD NADSYN1 NAMPT NAP1L1 NAP1L4 NAPRT NAT10 NAXD NCAM1 NCAPD2 NCAPD3 NCAPG2 NCAPH NCBP1 NCBP2 NCBP3 NCDN NCEH1 NCLN NCOA5 NDUFA5 NDUFA8 NDUFB10 NDUFS3 NDUFS5 NDUFS7 NDUFS8 NEB NEDD1 NEMP1 NF1 NFATC3 NFX1 NHLRC2 NIFK NIPSNAP1 NIPSNAP2 NKRF NKTR NME1 NME2 NME6 NOLC1 NOMO3 NONO NOP2 NOP56 NOP58 NOP9 NOS1AP NPC1 NPEPPS NPM1 NPM3 NRAS NRXN1 NSDHL NSFL1C NTPCR NUBP2 NUCLEOLIN NUDT21 NUFIP2 NUP160 NUP205 NUP210 NUP214 NUP42 NUP62 NUP88 NUP93 NUP98 NXF1 OAT OBI1 OBSL1 OGT OLFML2A OR9Q2 ORC4 OSTC P4HB PABPC1 PABPC1L2A PABPC3 PABPC4 PABPC4L PABPN1 PACC1 PACS1 PAG1 PAGR1 PAICS PAIP2 PAN2 PAN3 PANK4 PARP1 PARS2 PATZ1 PAXIP1 PC PCBP1 PCBP2 PCBP3 PCBP4 PCDHGB4 PCGF5 PCLO PCMT1 PCNA PCYOX1 PDCD2 PDE11A PDHB PDLIM2 PDLIM5 PDLIM7 PDS5A PELO PEX1 PEX19 PFAS PFDN1 PFDN2 PFDN4 PFKL PFKP PGAM5 PGRMC1 PGRMC2 PHAX PHB1 PHB2 PHF6 PHGDH PHKG2 PI4KB PICALM PIGK PIP4P1 PIP4P2 PITPNM2 PKM PLAA PLEKHA5 PLEKHA6 PLEKHN1 PNN POFUT1 POLD1 POLD3 POLDIP3 POLE POLR1B POLR1C POLR2A POLR2B POLR2C POLR2E POLRMT POR POTEF PPFIA1 PPIA PPIB PPIL1 PPM1E PPM1G PPP1CC PPP2CA PPP2CB PPP2R1A PPP2R2A PPP3CB PPP4R3A PPP4R3B PPP6C PPP6R1 PPP6R3 PRAF2 PRDX1 PRDX4 PREB PRKDC PRMT2IP PRMT5 PRPF19 PRPF31 PRPF4 PRPF40A PRPF8 PRPS2 PRRC2A PRRC2B PRRC2C PRSS3 PSD PSMA1 PSMA2 PSMA3 PSMA4 PSMA5 PSMA6 PSMA7 PSMB1 PSMB2 PSMB3 PSMB4 PSMB5 PSMB6 PSMB7 PSMC1 PSMC2 PSMC3 PSMC4 PSMC5 PSMC6 PSMD1 PSMD11 PSMD12 PSMD13 PSMD14 PSMD2 PSMD3 PSMD4 PSMD6 PSMD7 PSMD8 PSME1 PSME3 PSPH PTBP1 PTCD3 PTDSS1 PTGFRN PTK7 PTMA PTPN1 PTRH2 PTTG1IP PUM1 PURA PURB PVR PWP1 PYCR1 PYCR2 PYCR3 QSOX2 QTRT2 R3HCC1L RAB10 RAB11A RAB14 RAB18 RAB1A RAB1B RAB21 RAB28 RAB2A RAB35 RAB40C RAB5A RAB5C RAB6A RAB7A RAB8A RABEPK RAC2 RACK1 RAD23B RADX RAE1 RAF1 RAN RANBP1 RARS1 RARS2 RAVER1 RBBP4 RBBP5 RBBP7 RBBP8 RBFOX2 RBFOX3 RBM14 RBM15 RBM26 RBM3 RBM34 RBM39 RBM4 RBM8A RBMX RBMXL2 RBX1 RCC1L RCC2 RCN1 RCN2 RDH11 REEP5 REL RER1 RETREG3 RFC5 RFT1 RGL2 RHBDD2 RHOA RHOC RHOG RHOT2 RIF1 RING1 RIOK3 RNF126 RNF138 RNF2 RNF214 RNF5 RNPS1 RO60 RPAP1 RPAP2 RPL10 RPL10A RPL11 RPL12 RPL13 RPL13A RPL14 RPL15 RPL17 RPL18 RPL18A RPL19 RPL21 RPL22 RPL23 RPL23A RPL24 RPL26 RPL26L1 RPL27 RPL27A RPL28 RPL29 RPL3 RPL30 RPL31 RPL32 RPL34 RPL35 RPL35A RPL36 RPL36A RPL37A RPL38 RPL4 RPL5 RPL6 RPL7 RPL7A RPL7L1 RPL8 RPL9 RPLP0 RPLP1 RPLP2 RPN1 RPN2 RPS10 RPS11 RPS12 RPS13 RPS14 RPS15 RPS15A RPS16 RPS17 RPS18 RPS19 RPS2 RPS20 RPS21 RPS23 RPS24 RPS25 RPS26 RPS27 RPS27A RPS28 RPS29 RPS3 RPS3A RPS4X RPS5 RPS6 RPS7 RPS8 RPS9 RPSA RRAS RRP12 RRP1B RSAD1 RSL1D1 RSPRY1 RTCB RTN3 RTN4 RTRAF RUVBL1 RUVBL2 SACK1H SACM1L SAE1 SAFB SALL1 SAMD11 SAMHD1 SAMM50 SAR1A SART1 SAV1 SCAMP2 SCAMP3 SCARB2 SCD SCFD1 SDF2L1 SDF4 SDHA SEC13 SEC16A SEC22B SEC24C SEC61A1 SEC61B SEC61G SEC62 SEC63 SEL1L SERBP1 SERPINH1 SET SETD3 SETD5 SF1 SF3B1 SF3B2 SF3B3 SF3B6 SFN SFPQ SFXN4 SGPL1 SGTA SGTB SH3GL2 SH3RF2 SHARPIN SHPK SIGLEC10 SIGLEC8 SIGMAR1 SIM1 SIN3B SIPA1L2 SIRPA SIRT1 SKP1 SLAIN2 SLC15A4 SLC16A1 SLC19A2 SLC1A3 SLC1A5 SLC25A1 SLC25A10 SLC25A11 SLC25A12 SLC25A13 SLC25A17 SLC25A18 SLC25A22 SLC25A3 SLC25A4 SLC25A5 SLC25A6 SLC35E1 SLC35F6 SLC37A1 SLC38A7 SLC39A14 SLC39A7 SLC3A2 SLC5A6 SLC6A9 SLC7A1 SLC7A11 SLC7A5 SLIRP SLTM SMAD6 SMAP2 SMC1A SMC3 SMC4 SMG6 SMG7 SMN1 SNAP23 SNAP91 SND1 SNRNP200 SNRNP70 SNRPA SNRPA1 SNRPB SNRPC SNRPD1 SNRPD2 SNRPD3 SNRPE SNRPF SNW1 SNX6 SON SORT1 SOX9 SPART SPCS2 SPNS1 SPRYD3 SPTLC1 SQSTM1 SRGAP2 SRP14 SRP68 SRP9 SRPK2 SRPRA SRPRB SRRM1 SRRM2 SRRT SRSF1 SRSF10 SRSF2 SRSF3 SRSF4 SRSF5 SRSF6 SRSF7 SRSF9 SRXN1 SSB SSBP1 SSR1 SSR3 SSR4 SSRP1 ST13 STAM STAU1 STIM1 STIMATE STIP1 STMN1 STOML2 STRAP STRN3 STT3A STT3B STUB1 STX12 STX7 SUCLG1 SUGP2 SUMO3 SUN2 SURF4 SUSD5 SYCP2 SYNCRIP SYNE1 SYNE2 SYNGR1 SYNJ2BP TAB1 TAB2 TAGLN2 TARBP1 TARDBP TARS1 TARS2 TBC1D15 TBC1D22A TBC1D22B TBCD TBL2 TBL3 TCEAL1 TCERG1 TCP1 TCP11L1 TECPR2 TECR TELO2 TET2 TFAM TFRC THADA THOC2 THOC3 THRAP3 TIAL1 TIMCC TIMM13 TIMM23 TIMM44 TIMM50 TIMM8A TIMM8B TJP3 TLE1 TLE2 TLE3 TLE4 TLE5 TLN2 TM9SF3 TMCO1 TMED10 TMED2 TMEM109 TMEM161A TMEM186 TMEM200C TMEM201 TMEM214 TMEM225 TMEM258 TMEM259 TMEM33 TMEM41B TMEM43 TMEM9 TMPO TMX1 TMX2 TMX4 TNPO1 TNPO3 TNRC6B TOM1 TOMM40 TOMM70 TOP1 TOR1AIP1 TOR1AIP2 TP53 TPI1 TPM3 TRA2A TRA2B TRAF2 TRAFD1 TRAM1 TRIM28 TRIM32 TRIM65 TRIM71 TRIP13 TRIR TRMT1L TRPM5 TSLIG3A TSPAN3 TTC1 TTC21A TTC27 TTI1 TTN TUBA1A TUBA1B TUBA1C TUBA3C TUBA3E TUBA4A TUBA4B TUBA8 TUBAL3 TUBB TUBB1 TUBB2A TUBB2B TUBB3 TUBB4A TUBB4B TUBB6 TUBB8 TUBGCP2 TUFM TUT4 TXN TYSND1 U2AF1 U2AF2 U2SURP UBA1 UBAP2L UBB UBE2G2 UBE2O UBE2Q1 UBE2V1 UBE3B UBL4A UBQLN1 UBQLN2 UBQLN4 UBR1 UBR4 UBR5 UBXN1 UCHL5 UFD1 UNC119B UNC45A UNK UPF1 UPF3B UQCRH USP10 USP11 USP24 USP3 USP53 USP54 USP9X UTS2 VAMP2 VAMP3 VAMP7 VAPA VAPB VAT1 VBP1 VCP VCPIP1 VDAC1 VDAC2 VDAC3 VKORC1 VKORC1L1 VMP1 VPS16 VPS28 VPS37B VPS37C VPS52 VTI1B VTN VWDE WDR5 WDR6 WDR77 WIZ WNK1 WRNIP1 WTAP WWC3 XIAP XKR7 XPO1 XPO4 XPO5 XPO6 XPO7 XPOT XRCC5 XRCC6 XRN2 XTBD1 XYLB YAF2 YAP1 YBX1 YBX3 YEATS2 YIF1A YIPF5 YTHDC2 YTHDF1 YTHDF2 YTHDF3 YWHAB YWHAE YWHAG YWHAH YWHAQ YWHAZ ZBTB10 ZBTB33 ZC3H11A ZC3H4 ZC3H7A ZC3HAV1 ZCCHC3 ZFR ZFYVE27 ZKSCAN4 ZMYND15 ZNF24 ZNF281 ZNF326 ZNF398 ZNF503 ZNF507 ZNF527 ZNF592 ZNG1F ZSCAN2 ZW10 ZWINT
